Paper: PMC7933519 (part 6 of 7)
Gene lists read by software from the paper's tables and supplementary files (Rummagene). Names were converted to human gene symbols, whatever the organism studied; row order is not kept.

Column: Table_1.XLSX-1p-Unnamed_2
Caption: and ST trials, identified a list of 7,612 significantly differentially methylated CpG positions (DMP’s) (**Supplementary Table 1a**)  Click here for additional data file
Genes (2222): SLC16A13 UBA5 CASP7 NOTCH1 ZNF462 ICA1 NDUFAF1 SKAP1 TSC1 GABPB1 ABLIM2 LPCAT4 CCNO TRERF1 PDCD2 ZNF133 CHMP4B KCTD1 RNPS1 RBM6 UACA DAPK1 ZFP30 CDC42BPA ARHGEF18 PSMA7 ZBTB8A WDR19 EEF1A2 PTPN14 SLC25A16 FBXO43 NT5C GATAD2A GRIPAP1 HDAC4 PPP1R12A KDM4D USP36 TAFA2 ZXDC TGFBRAP1 DDX28 FAM20C AKAP8L ZNF385B PEX2 TPD52 TRIM24 IL15RA RNASET2 DUT WDR75 EGFR CSNK2A1 HTT ATP5MK ABCB6 SYNE2 HLA-F TRIB3 TADA1 AASS PPP2R2B ANXA7 ARF4 MGRN1 TIAM1 AXIN1 IKZF1 PPP1R13B RFX8 CYP24A1 CLEC16A ERAP1 SOHLH1 KIT NTF3 ABCA1 SGSH PSPC1 MYCBP PATL1 ADI1 GCNT2 MESD EPHA4 KYAT1 EBF2 SPEG MOK GSC FHOD1 PAX2 FGF12 FAT1 BAZ2B HK2 UPF3A LRPPRC ERGIC3 MX2 CIRSR USP6NL CCNI BCOR ZDHHC20 RHOBTB2 CEBPG ZNF830 PCGF3 EIF2AK4 ZNF648 HSPA5 XPC CYCS TERT RAD51B PRDM8 TIMMDC1 LIAS FOXP4 WDR33 FNBP1 PLCH1 SLC44A1 ID2 TWIST2 POLDIP2 MID1IP1 AP1G1 FUT8 ACTG1 AP1S2 CENPI ACTA1 ME1 COQ10B ASPNAT PDK2 HMG20A SMYD3 ZC3H7A DBNL AP3B1 MPRIP MYBBP1A PARD3 CAMK1D WAPL COX11 ALX1 SV2B TCTN1 CAPRIN1 AKR7A2 POU5F1 PER2 ARHGAP17 ZNF341 DPF3 ZNF212 ARF5 ABT1 EOMES GHR IDUA CLU FKBP1A ACADL SNRPA1 ATG16L1 RPP38 DMWD KCNG3 HDAC2 RTN1 SMG7 BTBD3 SGMS1 OBSL1 EHBP1 SNX27 KRT9 RPTOR RBM4B DKKL1 BTBD2 PRDM15 ZSCAN18 ZSCAN2 ANKLE1 PAK1 NEK11 COQ6 ADD1 HEBP2 CDK18 JARID2 CTSL RAB11B DNAJB6 WAS BMP1 DMTN ARHGAP24 CCN6 TOP2B PXT1 CHEK1 ZNF48 HIPK2 TRIP13 DOK7 POLI RAB37 GCDH TRAM1 MAPKAPK3 MPC1 DSP FBXO5 ZRANB3 FEM1B PKN2 CNIH4 RPF1 ZNF695 CORO1A STAT5A ZEB1 EIF1AD RAB11A DEAF1 MTX2 HIRA ATAD3A PER1 FHL2 SRSF3 PPARGC1B SERP1 AFAP1 SURF4 TELO2 ZNF33A TPBG MORC2 ATP8B2 RAPGEF5 CEP83 TBL1XR1 KIF15 ELAPOR1 PKP4 CNST ZC3H14 SORBS2 ASTL CYB5R2 ALKBH8 NUMA1 DYM LDB2 PRDM13 CLPB BAHD1 TRMT61A APC ZDHHC12 ZNF219 NAP1L1 COPS5 VPS33A MSH2 GCH1 PANK1 ATP23 UNC45A ANKRD37 ZNF184 ZNF263 CDC73 POLE2 MAP1LC3A CEP164 TTC28 CHCHD6 KIAA0319L EBF3 PEBP1 ZFPM2 SCN5A HABP4 ABTB2 ZNF148 TBX6 SETD5 TAF5 PTCD2 ALS2 ATRIP RCAN1 GRM4 INTS9 GALNT18 DDIT4 PACS2 WDR48 GNB5 CPAP DDX18 LCLAT1 MRM2 SLC25A14 ATP10B ZNF217 PET117 USP5 GCM1 SCP2 KDELR1 KLHL20 HMMR SMG6 CDK8 KPNB1 SMAD2 HNRNPUL1 GOLT1A DTNBP1 FYRD1 PTBP3 FECH RAPGEF3 MRPL19 CSNK2B KIF18A ZNF500 TNRC6C SARNP IKBKG KMT5B MAOB TMBIM6 PI4K2B THEM4 SEH1L DUS2 SSPN CDC42BPB SMAD6 SLC10A7 TCTN2 PRKCE NCBP2 PHF10 G3BP2 RNF138 AKAP12 EVX2 PABPC5 UTF1 ITGA8 SENP1 WDR12 SLC17A5 TMEM132A NR4A3 TENM4 RSBN1 WDR44 ALOX15 AGBL5 DAP3 MAP7D2 FDX1 NOX4 CSPP1 NAP1L4 TAOK1 PPM1B NSA2 TAPBP CLN6 POLR2I DIP2B DFFA SERPINA1 ZDHHC14 SP110 KIAA0586 GPR143 SLC25A46 TK2 CRMP1 ST20-MTHFS DMRTB1 DDX41 LMF1 CASP9 ANKRD13D BDKRB1 ZNF493 GIPC1 AHNAK STX18 PNPLA8 TUFM DYNC1I1 ZNF7 GFI1 STX1A POLRMT ITCH STARD13 CHD1L DYNC1LI2 ZNF275 NFATC1 TMEM208 HYAL1 PITX3 CHP1 FOXK1 GALNT2 LHX4 RPL10 PIF1 CAMTA1 YLPM1 ATP11B TRIM27 GRM1 RPS19BP1 KIF9 RARS1 VPS52 TARS3 HDAC5 GLRX5 MRPL13 SLC35D1 NUP214 GOLM1 SFPQ NSUN2 PDE4DIP APBA1 CRYGC SFTPB SELENOI HMGA1 PAK6 DDX49 YPEL5 BBS4 TAGLN3 ITK KNL1 ZIK1 PQBP1 MYOZ3 CDC25A KLF6 LIN28A SPOP TMCC2 STMN2 ESPL1 ARAP1 HSDL2 ATG5 MTA1 HP1BP3 UBE4B ACHE TCERG1L FHIT INS FOXQ1 CDK19 SLC35D2 BTBD1 PROM2 PRKCI CAMK4 DNMT3A PHTF2 MACROD2 ZNF544 SLC35F6 RASGRF2 ABCA4 ATRX SGPP2 CHMP7 SOD1 EHD1 PLOD2 LHX8 NAGLU LMX1A KLF15 ZNF660 GGA2 ATL3 TEX2 HMX2 DDX1 DOCK4 SIM2 NCAPH2 BFAR JPT1 BRD8 TBC1D5 BCDIN3D FAM111A TBC1D23 HSP90B1 RUNX1 ZBTB9 KLF16 ZFP36 CLIP4 FLNC NTAQ1 NEK9 MRPS31 XPNPEP3 IGF1R RRAGD PYROXD1 C2orf42 PATZ1 UHRF1 VOPP1 RYK ATP2C1 RAI14 TFRC PDCD6IP DUSP9 KIF24 EVPL DHX37 XPR1 ARPC3 NPPC TMED5 ZC3H3 KLHL1 KDM3B FASTKD4 NPM2 NKX3-1 MRPL17 IGF2R MEX3D PAFAH1B2 MCM3AP QSOX2 TRAPPC9 CASQ2 RANBP3 WDR26 TAF1B DNAJA1 KIF11 COMMD7 GALNT15 USP30 KLF5 ALDH1A3 MAD1L1 COQ5 NSFL1C DBX2 RABGEF1 CTSE ATF4 RAB2A SLC37A4 TRAPPC12 NLGN1 CYP4F12 ADARB2 ELAC2 SUN2 SYT6 PEX14 TLN1 TUBGCP4 RAET1G D2HGDH RRP1 ARGLU1 TP73 COG5 BECN1 PARP16 CTSB ONECUT3 MYG1 GLI3 CTNNA2 DNTTIP2 GALNT13 NUCKS1 BLOC1S6 TCEAL3 UBE2J2 NELFE LIMK2 RPS12 PPARG ZNFX1 RPS7 RAB6A MYC DNER CNOT2 COPS4 KCNJ11 NR1H4 DCUN1D4 FANCA DCLRE1C TOP1MT ZNF554 HADHB NUB1 ADAD2 BLTP3B CPEB2 COX4I1 TYMS LRRC59 SREBF2 PFKM RAD18 CAPN10 TNKS ECT2 EHMT1 HMOX1 UBL5 CDK6 EN2 EXT1 CSNK1G2 TSG101 TPST2 ODF2 PTGS2 DHX9 SATB1 MRPS9 TLR2 NRL NRIP2 ZMIZ2 SSBP3 FERD3L CAST DDX47 SCYL3 ZBTB7C SEBOX IPO11 ZNF345 ITGA1 MYO5A OSR2 RASSF1 FBXL18 GOLGA8B RAD21 ZNF517 RBMX VRK1 ZNF266 EIF2S2 SF3B4 TDRD9 PDCD10 SRSF1 ZNF92 RFX5 MMADHC SH3BP1 RPS3A IMMT RELCH RYR2 PPP1R10 AAK1 TEX14 RHOT1 NFIB NPHP4 ADARB1 RBM20 SIM1 RPN1 TSC2 RBM15B EIF2S3 GAL PARD6G ADAD1 INCA1 NFIC NUP62 KIFAP3 PMPCA CUX1 JPH4 CCDC62 CDCA2 SAFB TAP2 CTDP1 SLC29A2 ZNF69 PIPOX DHX36 RBM27 ABLIM1 ANP32A PHF1 WAC CDCA7L PTPN13 E2F8 PSMG1 KLHL12 ZNF667 TADA2A H4C7 SPRYD4 MFHAS1 SPIDR OCIAD1 DCTN2 ZNF248 EBF1 TMEM63A HSPA4 RNF144A DOC2A NDRG4 GAK BDNF NKX2-6 CPNE1 MYH10 NAAA ARCN1 PLEC NOD2 PIK3R1 SYN3 NEUROD2 PDHA1 SETBP1 NEK1 CWC25 CPEB1 CASP2 HES4 LPIN1 HOXD12 EHF CTNND2 CFDP1 SLC30A7 IK NSG2 PRDM16 HERC1 TEFM BCL2L13 SARM1 ATP2A3 AGBL4 MTG2 DGKZ DGKI CAV2 MOB1B DUSP4 CCNJ PLIN5 IDH2 SETD7 EPHB2 GPHN CRYAB PRKN SMARCA4 MACO1 DNM1L USP29 PTPRN SGMS2 AGK SDHC DRAM1 KCNK2 NTHL1 HCCS NECAB1 ADIPOQ NFXL1 ECE1 PCK2 CEMIP FERMT1 RBX1 TAF15 ABHD6 SPEF2 L3MBTL4 MYO1D ZSCAN23 LRRK1 ANKRD6 KRI1 SLC6A17 PLK2 TRIM46 HTR2A AQR PELP1 TACC1 H2AX FSTL4 BCL6 ELOVL6 BRF1 ATXN1 SMC1A MIER3 COX15 ZNF236 SLC36A1 POLR2C CRABP2 PAX6 NCOR2 TRMU ZNF239 ATN1 ZNF813 SPO11 GYPC HMGB2 STYXL1 AGBL2 MTRF1L ZNF395 RBM28 MANBA POU2F2 SEC22C DDX4 ATP5IF1 CDC14A RPS6KA1 WASHC4 INTS6 APBA2 DISC1 UBE4A ODF2L ILF3 ADCYAP1R1 CREM AFTPH SIRT1 MAP3K7CL MAPT PPARA NRF1 TENM2 USP10 ATR SLIT3 HOXD10 FN1 TFR2 GLI2 DAB2 TFIP11 FURIN SFXN4 NIPA2 NOL9 MARCKSL1 NEK6 RXYLT1 HNRNPA0 UBE2N ARPC2 VSX2 CXCL14 CELF2 NPAT AZIN1 BRINP3 DCDC1 LIMD1 SIDT2 FNDC3A TKFC ECI1 BRWD3 POLR2K ZNF707 PIP4K2C NOTCH2 WDR45B GRB14 ZNF507 NUP160 LRTOMT VWA8 PRKG1 SRA1 CCDC88A GTF2H4 S1PR1 RFC1 LDB3 SORBS1 EPPK1 CREB3L2 RUFY1 SRCAP MYO1C LTA4H PTPA TOM1L1 FYCO1 ZDHHC16 MAPK6 AKAP13 CAT GNL3 ZDHHC17 NPAS2 RPL35 MEIG1 DAB2IP CLOCK WDR4 PLK3 SGCZ CHPT1 PACRG DRG2 MLLT10 ESS2 CABP1 SMURF1 PUM3 MFSD8 CBX1 ZNF546 AKAP1 MYO1E NFRKB STRADB HSPA2 FCHO2 MICAL1 RUNX3 RER1 UQCRC2 TBCK PRC1 PPIA TCF3 ZBTB38 TOR3A SIRT2 KHDRBS2 CLK1 MRPL49 CERS3 NCOA6 VPS26C FARP2 MKNK1 HIVEP1 KEAP1 OSBPL10 SYT1 HIVEP3 MAT2B LSM10 SEC23IP SUV39H2 KCNH1 ERBB4 NPY SDF4 H2AC14 SNRPE ZNF354A WDR62 PRSS12 ZNF425 DUSP5 VGLL4 TIGD3 DTL ABCG2 RNASEH2C AFF2 GALNT16 SPG7 MYO18A SMDT1 NARS2 SSR3 LLGL2 ZFP92 ZNF584 SNX9 CYP46A1 SLC25A12 PNRC2 EPB41 TXN MAPK9 REV3L GPRC5C SART1 CPLX2 CPSF4 TFDP1 PAQR8 DENND6A TTLL5 C6orf89 RAB41 STX6 TFEB KDM4C FIGNL1 JADE1 PTTG1IP IRF2BP2 ARFGEF1 ROMO1 MTUS1 MRPS22 ZKSCAN5 NUAK1 CPEB4 SRSF6 TRIM26 RBM5 SGIP1 POLE3 POLN ZBTB41 AFG2A BUB1B SWAP70 MITF LIG3 BSG KIF2A NDUFA7 ZNF560 ZNF777 KATNAL1 ZNF444 CPT1A FGFR1 TRIM39 CDC25B SAXO6 PCYT1A MAML3 HSPD1 ZIC3 PHF20L1 JRK SETMAR PHEX OGA BEND3 SCN8A PRKCA DERA BCL9 NOVA2 FAM81B SVIL BNIP3 PPP1R15A CD1E SCG5 UBE2C AGPAT3 SULF1 SYT10 ONECUT1 SUMO2 GTF2IRD1 SIAH2 HDAC1 H1-8 DNMT1 ALKBH4 ZMYM5 FGF18 TBL1X EGLN3 ITPR2 MAD2L1BP COX7C HSPA9 HSPB6 ATF3 CEP350 NRXN1 SETDB2 POU2F3 TTLL8 NKTR MAGED1 DNASE2 CCSER2 B4GALT7 CTSZ NEMF ZNF829 BRCA2 ANK2 OTP TSSK1B CCDC91 PIGT COX6B2 MSX1 AKAP9 NDUFS8 POLR2E FKBP3 TRAF7 SYNJ2 UBXN1 ZNF846 HOOK3 RBM3 SFI1 MYLK ACSL4 SPRY2 ANK3 ZC3H4 GTF2E1 ATP5MG RNF213 TCF7L2 DNM2 AATF VSX1 KDM6A STIL NPHS2 MSC TRNP1 JAKMIP3 NKX2-4 WDFY1 PREPL RAD54L CNPY1 ADA MCAM NKX6-2 RAD52 SETD2 SMAD9 CNOT6L GALNT7 RREB1 SLC5A5 ABAT UGP2 DNAJC9 PPIL1 MAN1B1 ADD3 DCAF17 CHMP5 WDR82 SNAP91 RTTN VPS25 PMPCB RAB9A PPP2R5C TMTC4 SPPL2A SCNN1D CDKL5 TBC1D1 TPPP NXN FGF13 TEPSIN NDUFA11 NR3C1 LMTK2 SOCS1 ZCCHC7 TESMIN DLX3 VASP STK24 SLC2A8 RAB5C ZNF415 BCL11A CAPZB GASK1A CCNDBP1 ACAT2 ANAPC16 UGT1A4 COG3 EHMT2 RAB3IP ARHGAP1 LAMTOR5 SLC35G2 DYSF COA1 REPIN1 FGF14 FGFR4 CTNNAL1 SLC35B4 ZNF592 ADCY8 INTS5 VTA1 SEC63 TAOK2 MRPL55 PNKD PARVG PLEKHG5 UNKL MRPL32 CCNB1 ARNT DAXX GLIS3 RTEL1 CEP43 MYOF LDLRAP1 FRMPD3 SP3 SPATA2 GLB1L2 NF2 NTSR1 ABCB8 CDX1 CSF2 DDX6 NIN PARP9 MYBL1 ERF RPS14 STRBP ZNF18 RCN1 IL17RD SMARCD3 IRF5 C9orf78 PMEPA1 ZNF175 FANCL CDKAL1 NPC1 ZNF792 STC1 PCM1 KDM6B VIM ZNF572 EYA4 ZNF43 MRPL21 HKDC1 NEUROG1 UGT1A5 MACROD1 MARVELD3 ATP8A1 ZNF655 TRPM2 GSTP1 ANK1 NF1 CDKN2B MDFI RGS7BP LATS2 SSBP1 AGAP1 MSH3 HOXC13 SLC30A6 MAL E4F1 SERBP1 NIPSNAP3B PMS1 ZC3H12D HCFC2 IDO1 SCAPER DCAF7 EN1 JAK2 NHLRC1 PYCR1 NPTX1 SCAF11 TDRD7 BAG6 MCUB ME3 CIB1 BAIAP2L1 APP LIMK1 MGA TOP3B SASH3 MARCKS GNPTAB ARNT2 SPC24 MAPK8IP3 UMPS GSTZ1 ATP1A1 RAPH1 PRDM6 DENND1A ABCB9 PXYLP1 ZNF780B TUBGCP3 SOX17 PLEKHM3 ATP5F1A BCL2L1 IRF1 KCNK1 RAB22A RBFOX3 ULBP2 ETV2 CRADD NPAS1 SERF2 ELMOD3 A1CF RBFOX1 NOAZFP ZBED4 PSMB9 NEB GOLGA3 KLK12 STN1 RNGTT PADI1 PDK1 PRKDC NPHP1 COLEC10 ZNF19 PSMD1 EHD4 PIERCE1 NSMF GLRA1 CBFA2T3 UBASH3B FASTKD5 NOM1 STX12 SLC38A10 LRP5 NEIL1 DDX55 PARS2 ZNF2 MORC1 GBX2 APLF SNTG2 CLN8 FOXJ2 PNPLA6 PLEKHA7 OCRL CLP1 SELENOS KDM8 EXOSC8 PEX6 GATD3 LPCAT1 HELLS MAPK12 B4GALT4 GRIP1 ANXA11 NOTCH4 SMARCA5 RPS27 RAD21L1 GNAZ FOXC1 COPG1 WDR77 MAPK8IP1 KLHL22 DERL1 PKP2 KLF12 NTAN1 SUPV3L1 SUMF1 CPE IFT172 ZNF180 HNF4A FERMT3 PPP1R12B HAT1 NMT2 ZMIZ1 TRMT1 CREBRF KRIT1 POU3F2 NEURL4 SATB2 PKHD1 PADI4 ZNF512 ESD FUT4 RARB CGGBP1 ZNF34 KCNIP3 EPHX2 OSBPL7 KIF23 POT1 CDKN2AIP TFAP2A CEPT1 EPB41L3 MT1E ATP11A SPTBN2 CXCL12 GRHL2 KDM5B MYRF FOXO1 KIFC3 JAZF1 HSDL1 TARS1 OLFM1 RPL27A VPS41 PSMA3 ADAR MED27 PHETA1 ARPC4 RAB24 H2BC15 SNF8 ZNF416 RCCD1 HIF3A RAD50 IRAK2 IER3 CNTNAP2 SSBP2 TBXT RYR3 TRAPPC6B SYT7 SPAG5 TGFB3 ATP2B3 UBTF ARHGAP22 EDC3 SOX14 ARMC10 AGFG1 PEX10 PPM1H ACACB RORA MRE11 TCF4 CHMP2B TOX3 NARF ITPR3 XRRA1 FOXK2 TOR1AIP2 ATP8B1 ACOXL DEDD2 DIABLO CNOT1 RPF2 ZSCAN20 ILF2 BEND5 CCDC137 MSRB2 SYNE1 PEX5L CDNF MAML2 LHX5 TMTC2 COX20 ATP6V1C1 SH3PXD2B ASCC1 DPP7 ZNF143 METTL1 SNRNP70 ECHDC2 NABP2 CDH1 RAB11FIP5 ITPKB SRPK1 WDR1 SEC14L2 RIT2 SUCLA2 EGR2 SLC39A11 RGMB NEDD9 STOML2 AK9 LRRTM1 MYO5B WT1 SEMA4F TBC1D17 RAI1 EDA SLC26A11 ENOPH1 MCC CDADC1 ZC3H7B DUSP16 ZNF423 LARGE1 HNRNPH3 EXOC3L1 MXI1 STAR SAFB2 FGD5 SNX15 ITGA2 PPP2R1A SOX21 MTSS1 PRKAA2 VKORC1 LIG1 BAZ2A ABRAXAS2 ADCY1 CRIPT SLC25A3 SRSF10 ZNF568 PARP1 GORASP1 DLX2 CFAP20 PSEN2 PCP4 MZF1 MYO10 ETV5 CALB1 POLD2 WDFY3 ZNF514 P2RX3 STAMBP YAE1 POU6F2 SOCS7 ALX4 PAFAH1B1 CORO2B NGF VPS36 GRB7 E2F2 RDH10 NSDHL MAN1C1 WDR7 HSPE1 PXMP2 SCARB1 RPS19 ATG2B TBX2 ACAT1 AMMECR1 RC3H2 HMGXB3 FRMD8 SNRK SZT2 GGA1 AGPAT2 NDST2 MDM4 ZNF800 LHX9 EID2 UBXN11 DLC1 PSAPL1 ERGIC1 BTK ANAPC4 ATP6V0D1 SYT13 DYNLL2 IRF2 NTRK2 NONO EYA2 ITGB3 CAD SYNRG AGTRAP DECR1 RERE MTHFS NR1I2 USP7 CERS6 ZNF625 UGT1A10 JAM3 BOLA1 ABI1 NHS CTTN CYBA MDC1 SLC31A1 SUN1 TRIM67 KLK4 CYP27B1 RSBN1L CBS UBE2K NPAS3 FHDC1 RUNX2 ALDOA ABL1 POU3F4 ABHD14B HCFC1 RPS13 CALD1 TBX20 ZRANB1 POLE IFT52 OPA3 RUBCN ASXL2 TMEM43 EPC1 MAMDC2 MESP1 IER2 ARVCF ID4 TTC19 UBAC2 HYAL3 TMEM108 DHODH PSMD10 TMPRSS4 ZNF827 SOX11 CSNK1D USP3 RALGAPA2 PTPRK VAMP2 LRPAP1 MACF1 LIMS2 UVSSA ZNF277 NISCH FTSJ3 ALG12 RFX2 PSRC1 GLIS2 SFN GLUL RBM19 SYTL2 PTPN1 TNRC6B VENTX SYNGR1 HDGFL3 COQ10A RPAP2 MICAL3 NAB2 PNPLA4 PHACTR1 HNRNPU TEAD1 SNRNP200 ACSBG1 MARK1 MARVELD1 CALB2 ZNF81 ASTN2 ASPM ACAD10 KLF17 DUSP8 APLP2 CD34 MYH9 ELP3 GOLGA4 TRAK2 HJURP BIRC2 NRIP1 TMED1 CCND2 INO80 KIF20A PUSL1 FRMD3 SIL1 PTK2B RFX1 HNRNPDL AP3S1 AUTS2 TIA1 HOXC8 KGD4 TNNI3K ZNF185 FOXH1 TDRD3 CIMIP2C CALM1 COMMD9 ZNF233 ANKRD11 THAP5 TSPYL5 THEMIS BRD3 CYP19A1 IPPK RELA DLX1 RPS6KB2 SLC26A6 TLE5 NUP107 ALDH5A1 VAPB DUSP22 EIF5B ZNF385C BCO2 RAPGEF1 BMS1 AUH MME WDR81 STK11 POLA1 TCEAL2 AIRE BHLHE41 CILK1 RASSF2 FOXC2 ACADVL DNMBP MED6 ZC3H10 ZNF468 DNAJC21 SAPCD2 PHLPP2 THBS2 PDF ARSG SALL3 MT3 PRDM2 PSMA4 RET NOCT GRHL3 HSF1 ARL4C CREB3L1 TNRC18 FOXP1 RAB10 ADCY5 THBS1 NDRG1 PDE3B TUBA8 ZBTB3 PPOX ARHGAP27 S100A6 SKA1 HOXA1 PKD2L1 CKAP2L DCP2 MSX2 EML3 SHROOM1 MICU2 SNCAIP PDE2A TRIM28 MCM2 POLR2D PXDN TSR1 GALNT9 ZIC5 YY1 AP1M2 CTBP2 BRIX1 SOAT1 NEK2 NUP50 NCDN DDX50 CCDC92 GLIS1 FAM120B NTRK1 CACYBP LIPE ELOVL2 CTNNA1 RSRC1 MLH1 ATP10A PRPF18 DDC LSM3 RNASEH2B ACOX1 ERAL1 PCSK5 EPAS1 MRPL43 CPA3 MGMT ZDHHC2 NRSN1 GLE1 DUSP11 RIC3 PRKAA1 PLIN3 NEUROG3 RGS12 PTP4A2 PBX3 PLA2G4A TRH ZKSCAN1 GLS2 SLC27A1 SRCIN1 ELP1 HIP1 RAP1GDS1 KALRN SMU1 SNX2 E2F5 ATM PAWR TRIM29 POR MIB1 UBE2I YIF1A KANK1 SP7 CA4 FAM53A PURG ZNF574 THRB SNAI2 GADD45B TIMM50 GRB2 CORIN ZNF654 BARHL2 ZSCAN16 TNK2 SYT3 RBM39 EFHD1 GPRC5B PLEKHA3 SLC25A19 NCOR1 BACE1 ARL1 ZNF624 MAPRE2 NEDD4L ADORA1 SH3PXD2A CABLES1 BKGD RPAIN HLTF HOXA4 MAP2K6 CLTB BNC1 TCFL5 PSMB3 NOL11 CLIC2 SRRD NMNAT2 ZNF24 AHCYL2 ZNF3 HACD2 TMOD2 RHOT2 TMEM217 CYP2A13 PANK2 ZMAT3 NLRX1 YWHAQ PINX1 PSMD4 FLG2 ARHGAP35 RGS2 TOMM7 H2AZ2 FRMD4A DDX3X DIAPH2 HDAC10 SYT17 NR0B1 DDX10 ANKRD13A PRKD1 HMGN1 TOP3A ERCC6 BSN USF2 SACM1L PHF6 OSBP2 EED CHD1 POU4F2 MYCL SEL1L AP1B1 BABAM2 CSNK1A1 PIAS1 POU2F1 HERC3 MARK2 MBD3 SFXN1 SALL1 DOCK2 CABIN1 SHMT1 NKX2-1 BPHL SFSWAP LDAH RTF1 P4HA2 COPS3 TSEN15 ZNF630 TRIP12 PPP3CA RPS6KA2 NEUROD1 RANBP2 MLLT3 CYFIP2 METTL16 ENOSF1 DHX32 GRIK5 TMED3 CCNT1 PACS1 DOCK1 CASZ1 TSC22D3 TAOK3 H1-2 ZNF565 MSI2 CDC27 SUPT3H REEP6 FOXL2 DBF4B ATP6V1E1 TRUB1 ING5 INTS10 LPP SHROOM2 AHNAK2 RARS2 SOX1 MLH3 KCTD5 NIPA1 PHF7 PROX2 NR2C1 ZNF200 MTERF4 ACOT7 NVL DOCK10 ADIG MYRIP PRR14 CSRP3 FARS2 NUBP1 IRX4 STX8 SOX8 NCOA5 OSBPL6 OPA1 LRP2 MKI67 ZFAND2A TMEM50B FOXN3 LDHA JMY TMT1A DIXDC1 LBX1 ABCE1 PAX7 VPS16 TAF1A RBM14 SLC2A4 CRX RCC1 VEGFA PHC2 NSD2 CITED2 HDX ZC3H8 MSH6 CYLD SYP ZNF232 NAA15 AFF1 DLG1 TDP1 CMPK2 TMEM168 EMP2 YIPF2 HTRA2 PIGZ WIZ TPT1 KIDINS220 UGDH YIPF5 DAB1 IMP4 RAB3A DHX16 PRAG1 SLC30A1 TSPO SGO1 SERPINH1 EVA1A DOP1B FERMT2 POP5 VTI1A MXD4 PTF1A SYCE2 HINFP SNX8 DLL1 RPL36AL SLFN11 ZSCAN1 SPATS2L NFIX RFX4 FNDC4 EZH2 EEFSEC EPN2 DNAJC5 ZNF692 STEAP2 EIF4EBP1 ATAD2 DSPP FANCD2 RAB5B ALDH7A1 MRPL44 AGAP3 TMEM175 ALDH3A1 PSMA1 GPC6 PDLIM2 MYO1A EEF1D PPM1M PNPLA7 TCERG1 NDE1 ZNF805

Column: Table_1.XLSX-1r-Unnamed_2
Caption: and ST trials, identified a list of 7,612 significantly differentially methylated CpG positions (DMP’s) (**Supplementary Table 1a**)  Click here for additional data file
Genes (1693): SRPK2 SLC4A10 ITM2B NR4A1 NPHP4 TULP1 LRP4 CDH13 KCNAB1 CRISPLD1 PARVB EXT2 ZIC4 RC3H1 SCN5A PBX1 MED27 SLITRK5 GNAO1 TBX15 NEBL CYP26C1 LRP1 CFDP1 NAPA BNIP3 BTBD18 NFIA FOLR1 RDH14 HTRA2 MB CHRNB1 CASQ1 TFDP1 ADCYAP1R1 C3 TPM4 SND1 UBE2J1 CEBPD THRB SERPINH1 GNA12 ILDR2 PRKG1 PTHLH CD40LG MYLK3 CRK SGCG GABRA5 RAPGEF1 PDGFB SOS1 IL17F ARHGAP24 TLL1 EBF4 MYCBP2 MTHFD1 DIP2A FXR1 PAX3 EGFLAM EPHB2 ATF2 BICC1 BCAN CHSY1 STIL DDX10 SLFN5 KAZALD1 SEMA7A RBM20 HOXC8 FBL PRDM16 ADGRG1 WNT10A VWA2 NME5 HOXD8 DNER LUM ZNF423 PTPRG SYF2 EBF2 WNT7B SMARCD3 IFT140 PADI2 HOXA9 HNF1A PTK2B ABL1 EZR RRP7A ATP11C PHOSPHO1 LILRB1 PCDHAC1 MYMK BIK DMD BAIAP3 SLIT2 MYBPHL LBX1 SCUBE2 TACC1 HYDIN PAX5 METRNL CCDC47 HOXC4 PRDM15 HESX1 MAP1B SHC4 SHANK1 NEUROD6 OSBPL8 PDGFRB SOX15 GNAS KDM6A IRF6 ABHD2 C6 EFNA2 STIM1 PTPRU NEB BCL9 CREB1 PALLD MKX BMP7 TNKS2 COL27A1 ELF4 KLF6 MLXIPL CCDC39 NYAP2 DYM METTL14 FLT1 FANCC BCOR SLIT3 PLCD3 HDAC11 SLC5A3 DPYSL3 SLC6A17 ADORA1 EVX1 SLC44A4 LUZP1 FOXA2 TCL1A SEMA4C BATF2 EGR2 COL8A1 MYL3 SPAG8 EXTL1 FGFRL1 PCID2 EPHA5 TENM2 UQCRQ MYBPC2 S1PR1 EN2 PTPN6 HHIP MYO1D EDA TFEB AKAP13 SLC11A2 RAD21L1 VASH2 TXNIP SHANK3 DVL1 EPHA2 YY1AP1 SALL1 NOS1 DCLK1 ACO2 CNTN1 SEMA4F PTPRO RBP2 CELF4 CRABP2 COLEC10 ADGRB1 PREX1 PLXNB1 PLXDC1 TANC2 PAQR5 PEAK1 PLPPR1 KDM4C WNT9A ZFAT MAPK8IP2 RUNX3 NFAM1 SRCIN1 LSAMP ARID5B RP1L1 UMODL1 CDH4 HGF LEF1 PTPRZ1 KIRREL3 GCNT2 PPP2CA GPM6A DRD2 CNTF SGCZ NTN4 TMEM100 MSC ETV6 IL1RAPL1 ROBO1 NSMCE2 DDX1 ADIPOQ COL11A2 MRTFA MYF6 GRIN1 SVIL ST14 CTSB CASZ1 EN1 STAB2 SLC4A7 CHRM3 BHLHA15 ADA ZNF516 EDAR FOS FBXO5 FOXP1 COL6A2 MAGI2 GRHL3 DOCK7 ARHGAP22 TGFBI L3MBTL1 HSD17B2 ERC1 CHRND SLITRK2 MEI1 CHODL CYP26B1 JAM3 SMOC1 GJC2 CDH1 RAB11FIP4 COMP IMPACT BRSK2 SLC2A1 PML HEYL OTUD7B NOTCH1 MCAM OBSL1 SOX18 TMEM107 MAPKAP1 FEZF1 COL6A3 PAK1 STK11 SLC8A3 MARVELD2 NAV1 ZNF521 CYFIP1 NR0B1 HSPB7 NRP2 AQP6 ADAMTS9 KDM2B DYRK1A MYH6 SETD2 CNTFR CASP8 NRG2 ERCC1 ANXA6 DMTN CXCR5 DHX35 ADAMTS2 ATXN10 ZNF541 SOBP SEMA3C CDKN1B TLR3 LTBP1 HDAC7 PTH1R RBM38 C5AR1 AFF3 ARHGEF28 TENM3 USP42 LEPR KRT16 VAV2 TFDP2 HNF4G VEGFA SCRIB MEOX1 COL4A4 WNT1 SELENOK TMEM88 MDM4 ZEB1 SELENON FGFR1 COL14A1 HPN SOX14 ERCC2 SMARCE1 SPOCK1 NDRG2 PDPN DAZAP1 PHACTR1 NTRK3 PPP3CA GLO1 RAPGEF3 EIF2B3 RRAS DPYSL4 SCN2A DVL2 SHC3 HOXB13 EIF2S2 LRGUK NPNT TCP11 TMIE NEUROG1 CATSPER4 ID4 ESR1 POF1B SCG2 SLC9A4 IFT122 HCK GLRB ALX4 SCTR ABLIM1 PLAG1 CYP1B1 ZNF141 SMARCA4 ELK3 TMEM41B UNC119 SSBP3 SEMA3A MACROD2 PDGFA RAC1 CSF1 EBF1 TRIP13 TSSK2 SPARC HMX2 HMGB3 MYH7 IRX4 P2RY1 HYAL2 GLUL DNAAF11 CCKBR SNX2 PAX6 DTX1 PDLIM4 FSHR TNFRSF11A OLFML3 PIK3R6 SEMA5B FZR1 GSN NMT1 AACS DTNBP1 COL2A1 GRSF1 CXCL14 ADD2 MTSS1 HSPG2 SRF RFX4 RADIL SOX17 RUNX1 MYOZ1 GLIS1 HIC1 MMP20 EXT1 ERCC6 ROPN1 ALPK3 TSHZ2 NR2E3 DDC ATXN1 TULP3 SPTLC2 HSD11B1 SNTG2 MYL6 COL8A2 PRRC2C TLE5 TMEM204 HOXA5 ID1 KDR HAPLN3 TGM3 FRK CDH20 MYLIP ADAP2 PHF14 ALCAM IRF8 VPS4A SULF2 TGIF1 TNS2 ASIC2 PLCG1 DLL3 THOC5 SATB1 DYSF RPS6KA3 EYS ELF3 PRDM14 DRC4 UBE2V1 MAP3K4 MYORG ENPEP TRIM72 HDAC1 ANXA4 SMYD1 FMN2 SP2 RAB23 DAAM2 SH2B2 XYLT1 OCA2 BHLHA9 PRPSAP2 RXRA SH3PXD2A ROMO1 ACVR1 ANK2 PIK3R1 WNT2B HMGA2 ALDH3A2 SAXO6 BDNF COL4A2 PTPRJ NRCAM TMEFF2 KREMEN1 POPDC3 PCSK9 CCDC66 CAMSAP3 RPS15 HECTD1 SMYD3 MYO7B NCKAP1 TET1 ZSWIM6 FSTL1 C2CD3 EPHA1 MAP4K4 FSTL4 MEGF11 ADAM19 SPDYA AXIN1 TM4SF1 SMARCA1 LMBR1 EYA2 PCDHB2 LRIG3 CXADR GNG12 TNFAIP2 MYH11 THBS1 KLF1 RIPK3 GAB1 GNB1 KRT71 FOXB1 ALDH1A3 ITGB4 INVS MSI2 EVX2 GPX4 BBX INHBB KLHL3 CELF1 INSR CTNND2 CFLAR PARD3 ALK NFASC SMAD3 CYP7B1 DAGLA VENTX ARF6 FLT3 DHRS7B KCNA2 SRI PLN SOX13 MIGA2 CASP9 SGCD WIPF3 OSCAR PCDHA2 VASP HLX DYNC2I1 EXPH5 WWOX MDGA2 VAX2 HOXA10 BCAP29 GABRB2 TRAPPC9 OPA1 HNRNPC MAOB LDB3 PABPC4 SOX10 ATP2B4 CSPG4 SPRED3 NBN EGFR LSM1 GRIP1 DDR2 SLC22A16 TMEM231 RASSF2 ADIG FOXI3 E2F4 NFIB NASP TBC1D20 YBX2 TCF23 THY1 HHEX PDE6A SH2B3 SOX11 CHST11 COL4A1 NRP1 PPP3CC ITM2C ADAMTSL4 FHOD3 DRP2 REN ZAP70 NRTN NFATC1 AKT3 TRAPPC2 FEZF2 PITPNA CLN8 CNN3 CMTM7 MEGF10 KRT34 ETS2 FOXF1 GNAI3 PDZD7 HES5 BTBD3 SULF1 LMOD1 DPYSL5 BMX NLGN1 OSR1 CDH18 TNIK MOV10L1 DAG1 IGF1R APBA2 NEURL1 MECOM TGFBR2 LMNA FGF14 ODF2 GABRB1 ARID1B LIMK2 ZNF3 PDE2A HIP1 TREX1 IGF2BP2 DNASE1L3 COL7A1 NHSL1 HMGA1 HIRA NOX5 LEFTY2 OLFM3 KRT35 ELK4 POLE SERPINA5 BMP3 CEBPG HDAC4 POLM TGM2 SOX5 EBF3 ACTN1 TRIM45 LY9 ATP11A HSPA9 DOCK10 RRS1 PPP1CC SEMA3F ITGA5 GABRB3 KLHL6 COL9A1 CTSH IGF2BP3 DLG4 DKK3 EFEMP1 DGAT2 ABAT DNAAF1 TOP2B FAIM2 HAND1 SLC1A2 FGFR2 NRN1 FANCA CSRP1 CD19 MAN2A1 ZMPSTE24 ADGRL2 DLG1 MYH9 HTR2B PRDM1 PRM1 WNT5A TRPS1 ADAM15 KIF26B NRSN1 ARHGEF15 MYOM2 DNAJA3 SPRR2F AGTPBP1 MAX NKD1 PRKCA PCM1 TIAM1 NECTIN2 CRLF1 ABCB6 ADGRF5 ARID4A MESD IER3 MAP1A FRAS1 TAFA1 DNAH1 SLC2A14 DPF3 SPESP1 CTTN ADCY1 HIVEP3 SHISA3 SLC34A1 NAV2 STRA6 ANKLE2 PSME4 ARB2A CIRSR MCPH1 SMAD2 SDC2 PAX2 EGFL7 NHSL2 PTPRR PTCHD1 ROBO2 SEC24D WNT4 SYNGAP1 RELN SLIT1 RS1 POLR2F CRIM1 DCLK2 MRAS CRHR1 ESRRB FOXO3 PLD4 HPRT1 TCAP PITX1 FRYL TNFRSF11B VIM HSD3B2 USP9X CITED1 RNF213 LTF TAGLN3 KNDC1 USH2A SLC39A13 TOX OXCT1 ATP8A2 SPRY2 MBP MAPK8IP3 FZD1 AFG2A PACRG OSBP2 HOPX MOSPD3 CCDC85C APP KCNC1 CSF2 RORA DNMT3A TTN CLMP ARHGEF7 HDAC9 SLC4A2 WNT5B FOXN2 PSMD11 XIRP2 PTBP3 STK24 ARHGEF26 SHROOM2 ADAMTS16 DPYSL2 IFI16 BCAR3 GTPBP4 IFT54 PDE3B SKI RHOBTB3 NHSL3 KALRN CALM1 CIROZ LHX2 BARHL2 NCSTN ESCO2 HOXC13 STMN3 VIL1 CASR FGF9 FGF18 LDB1 DLK1 SLC38A10 SIM2 RBM19 CTNNA1 DGKG MYL2 PRMT2 ANGPTL2 DCDC2 DSCAML1 HAPLN1 ANKH PLXNB2 KIF16B TIRAP FAM20C ARNT2 SGK1 SUPV3L1 TSKU FGF7 SLC35D1 LGR4 NPY TCF21 IHH JPH2 CD81 LHX5 RB1 RBM47 ZMIZ1 IST1 FEZ2 CREG1 LAMA5 TNNT2 CRYAB TRERF1 TEK SDK1 NOTCH4 FGF6 ITGA11 PLXNA4 TOPORS TP73 TGFBR1 BBS4 NRARP NTRK2 SFRP2 AMFR FARP1 ALPL ITGA2 CDK5RAP2 MFN2 COL1A2 OTX2 MYO7A CBLL1 TRIO RBFOX1 CYP27B1 WFIKKN2 DLC1 HBEGF CRYBA2 PTGFRN TSPAN12 KRT15 LDHA SEMA3E PTPRF BFSP1 LRRK1 LGR6 PITX3 KLHL1 ZFP41 P2RX5 AP1B1 ADAM22 USH1C HOXB3 GCNT4 ZFP42 GRB2 ADAM8 SFRP5 TPM1 THBS3 IFT25 NPHP3 SLC39A1 ITGB3 GATA5 ZMYM3 CATSPER3 PCDH1 ANGPT2 CCDC40 ZIC1 GRIN2C FRS2 NCK2 MGMT PRRX2 KRT9 RAB1A LHX6 CLEC3A MSX2 AQP1 RAB3GAP1 SSUH2 SHROOM3 COL20A1 ZBTB17 GPNMB KLHL40 NECTIN1 OXT LIG1 RYK POLDIP2 NKX2-5 FLOT2 CACNA1H EPB42 TACSTD2 SIRT2 PXN AGRN TNFRSF1A TNS3 JAG2 NRAP CRTAC1 RUNX2 CIT BMP8B KDELR1 ADGRG6 DDX3X LAMA2 DACT2 WDR77 SPG7 HOXA3 LYL1 POFUT3 PHEX PRKACB NOTCH3 SLC9A1 HEMGN MATN2 ROR1 SDK2 PTPRS DONSON CASP14 CENPF MFAP2 GFRA1 SPRED2 ETS1 SNPH MYH14 MMP9 CD34 MSANTD3-TMEFF1 HIPK2 NFATC2 UNC45B FHL3 EID2B ATAT1 TGIF2 ADM APOB MECP2 CDK6 TFIP11 SOX1 SPI1 ITGB2 MBD2 PARVA SOCS2 FOXN3 MEF2D AMOTL2 IKZF3 NAV3 MSI1 BANP FLT4 SPATA2 DCHS1 LRP2 RIPK4 ATP2B2 KIF14 TENM4 PHC2 CDH15 LRTOMT APC STK26 NLGN4X MDM2 TMEM120A CHRM2 UNC79 ARHGEF2 VCL SPHK2 HOXA4 BCL11B GPC1 FAT1 ALDH5A1 ERAP1 HAPLN2 CD44 COL12A1 PBX3 DAB2IP VPS52 TRPV4 QDPR SUFU TCF7 TCF7L2 TCF25 KL AUTS2 SMURF1 CRIP2 TAGLN2 MAP2 TCF3 ADAD1 FBXW4 FFAR2 LAMA3 COL5A3 CRX CACNA2D2 KLHL41 PER2 NODAL LDLR EREG RREB1 VDAC1 ADCYAP1 GTF2IRD1 PROK1 POPDC1 TOLLIP PIP5K1A LLGL1 ECE1 SH3PXD2B GDPD5 UTRN LFNG MTOR HEY2 MEF2C LYAR CDH2 LMX1B LMX1A LAMB1 LRG1 CDKN1A DNM2 SLC24A4 DAND5 FGF1 PAX7 USP7 BMP5 CHD7 NDRG3 SPEF2 PRRX1 HFE VDR HOOK3 GBX2 CPNE1 NELL1 GFRA2 CELSR1 ZFPM2 CCL17 UNC5C PAPPA2 VEGFD PLEKHM3 MYT1L CPM CIC TRPC4AP KRT83 EIF4ENIF1 CEP131 MITF CDH11 CERS3 LTBP4 EIF2B2 MBD5 SIN3A TIE1 IRS2 GRIN2D ESRP2 KLF7 NTNG2 SMC5 DNMBP GBX1 CAP1 SLC17A7 IL7 BECN1 SYT1 ASB2 BTK BIN3 BAIAP2 VEGFC TMEM91 FRY CDH12 GLI2 CUX1 SIM1 CTNNA2 P3H1 ZFR ATL1 CYFIP2 KIAA1217 RTN4RL1 FMN1 CSGALNACT1 ATP8B1 HSPA5 PLCE1 CRYBB2 TST POSTN ASXL2 RING1 ANKRD11 SOSTDC1 UPF2 FEV ULK1 PTCH1 GSDME GPD2 FGF12 ADGRA2 KAT6A SOHLH1 MAPK12 FOXK1 TERF2 NTN1 ENC1 CASP6 PLCD1 DDR1 FEM1B SLC8A1 CYP19A1 DHX30 SELENOT DMRT2 GJB3 CELSR2 MYBPC3 CLTC ZSCAN2 BPNT2 SREBF1 NOX3 SMAD6 FGF2 IGFBP1 CDH26 MRTFB ENAM ERG CDH22 CCBE1 BCAS3 UBE3A PDGFD DNAJC13 SYBU E2F8 ARID4B ADAMTS3 COL13A1 COL1A1 CREBL2 SEZ6L SNRNP200 SOX7 HES4 UPK3A SIX6 NKX2-4 PLVAP ZNF148 EYA3 ALPK2 LOXL2 NPAS2 CITED2 MPST RARB TMEM198 DAB1 ARHGAP26 CDC73 MYO1E PLXNA2 GLI1 ANO6 ANKS1A ARSB GREM2 CSTA MAPT CTBP1 DCTN1 CNTN3 GRK5 NEDD4 PDILT TDRD1 GRXCR1 ZNF365 WWTR1 SNCA AKT1 RC3H2 FERMT2 HACD1 PPIH KCNQ2 GNL3 LPCAT1 BCR FOXH1 SIDT2 FOXP2 OGG1 CDH5 CREBBP TTC7A KCNQ1 JARID2 SYNPO2L TIMELESS INPP5K ADARB1 TSC2 BDH2 TACC2 REC8 GAB3 MMP14 MAD1L1 CAPZA3 OSR2 GLI3 SIX3 SLC38A3 MYLK WFS1 PCYT1B UGCG HLF SH3GL1 CTBP2 DIAPH2 SHB USP13 ROR2 MMP16 AFDN ZHX2 PACSIN2 BASP1 STRADB DLG3 TBATA IQGAP1 ELN MEN1 LMOD3 PLXNA1 CYLD MTHFD1L TBX5 STRA8 IL15 FGF8 SIAH1 SIAH3 EMX2 EPN1 FXN CXCL12 SUCO KDM1B RERE NRL AKT2 NIN TWIST2 ZDHHC16 TEAD3 PCDHA5 FGF11 SECTM1 PODXL DAB2 KCNAB2 EDNRB CDC25B RAI1 TBCD HPCAL4 KRT85 SMO PHGDH LIMD1 APOA1 KIF26A POC1A ITPK1 CDH3 MYH15 SLC26A3 PTK7 TLE3 SERP1 LDB2 COL19A1 HOXA2 SIPA1L3 DBN1 SPEG PACSIN1 WT1 GSTM3 ZBTB40 MPV17 EPHB1 PDE4D BMPR1B PLCG2 STOX2 NPM2 PRDX1 GLRX5 MYH3 ADAMTS18 POLR2H SPTBN4 RAI14 TDRD5 SNRK TNFRSF19 TESC DPCD NDUFV2 PRR7 TERT SKOR1 LAMB4 SCUBE1 WNT3 IKZF1 DLG5 STAC3 RHOBTB1 ALDH3A1 CMIP KLK4 SPNS2 SYNE1 TAF4 LHX9 LARGE1 VIRMA TMOD2 SRRT BLK NR2F2 SLFN14 MYOM1 WNT11 NTNG1 LOXL1 NR1H4 CAV1 TNK1 IGF1 FBN2 CHD5 SPTBN2 ADAMTS5 FGF17 SNAI1 ONECUT3 MMP25 LRP5 CALML5 SACK1H MYOM3 GRIK1 ANK3 BNC2 TBX21 GATA4 CA10 SEMA5A ODC1 PLXND1 DGKD ARK2C KRTAP5-9 MYO3B PRR15 PLA2R1 PITX2 COL6A1 PTK2 CAPN2 GHRL SHH PRKCZ CAPZB UPK1B SHANK2 MYBL1 ABR RRM2B SPMAP2 EML1 MDFI TESMIN NEUROD1 GORAB ZBTB14 RARRES2 MIXL1 IQCE NSD2 PTGIS TRIM71 RYR1 XRCC5 MFHAS1 PDLIM3 CALM2 SUPT6H SPAST GAB2 MINK1 CDKL1 ELP3 PLEKHO1 TET2 SPDEF EXOC4 ISL2 CACNA1C NXN RICTOR CTNNBIP1 HDAC5 TBX6 COL18A1 MFSD8 GNB4 CCDC154 LRP8 TRIM3 SYNJ2 MYO18B HNMT PTPN14 CPT1A POU6F1 ASCL4 NMUR2 PKHD1 ATG7 AMOTL1 STARD13 EGFL8 ACAT1 EFNA4 HSF1 CCNB1IP1 BRCA2 SRC WDR47 AMBRA1 DNAI4 IRF1 NUBPL MBNL1 LAMA1 MYLK2 KRT8 EPHB4 WDR1 LIAS BYSL PAX8 PROX1 CNOT2 ARX MYT1 NOS3 CBFA2T3 ALX1 USP2 ADAM12 SORBS2 CNTNAP2 OTP LEMD2 MTR RBFOX3 CREM GFI1B UNCX CHRM1 EPB41L3 GCLM PRDM6 ANO1 LGR5 MYCBPAP COL23A1 SLC9C1 BCL2 JUN GAS7 DNAH11 HOXB2 GDF7 HHAT MICALL2 GATA2 MYOZ2 SSH1 ASTN2 TP53INP2 WASF2 RNF38 POU6F2 TLX3 SOCS1 LIPA ADGRV1 MYEF2 CDX1 IFRD1 NR1H3 ANGPT1 RFX2 NCOA4 NTF3 PARD6B CSRP3 DNAJB6 GPM6B ENPP1 CRMP1 GNA11 TFAP2A SPINK2 PHACTR4 LPAR1 TLL2 C1QTNF3 EYA4 PDLIM7 BMPR1A MCM2 SRRM4 ACTN2 ATOH7 OPA3 MGA VAX1
